Gene lists read by software from the paper's tables and supplementary files (Rummagene). Names were converted to human gene symbols, whatever the organism studied; row order is not kept.

Genes (5): SLC1A3, PAX6, TH, SOX2, SOX1
Column: 41467_2022_32229_MOESM20_ESM.xlsx-Figure_1-NANOG

Genes (1885): GFRA1, EEF1AKMT2, BLOC1S6, STS, TCEAL9, ERMN, PANK2, BARD1, POFUT1, PRRC2C, KATNBL1, RNF220, KCNQ2, CFLAR, ASGR1, ZNF709, SRGAP2B, PHYHIPL, CCDC152, TSPAN3, DSTN, DNAJB6, ATP1A3, KLHDC3, ACSL1, CALM2, RFX2, NDUFB11, ZP3, POLR1D, NAV2, MYL12B, IRS1, PHGDH, CDKN1B, RPS15, USP11, AP5B1, ABCC6, CLTC, COX7A2L, RAD21, ST8SIA2, APOBEC3G, FAM161A, FAM222B, TOP2A, HMGB3, MIF4GD, ACTA1, PUS7L, RND2, ZNF846, PABPC1, PBK, PRXL2C, GTSE1, HYKK, RPS29, MACROD1, ODC1, DDX60L, SULT1C4, HLA-C, ABCA3, TXN, CSNK2A1, NREP, ARL6IP1, ERN1, VLDLR, TPX2, RAP1B, ASH1L, ZNF148, HMGA2, UPRT, ENO4, PGRMC1, LUM, FKBP9, RPL10A, ZNF223, GPALPP1, GOLGA4, NEURL1B, NES, PJA2, MMRN1, TMEM171, FAM110A, NDUFA10, ACTB, MAP1B, CRYBG2, RPS4Y1, PXMP4, PARD3, TOMM20, CBX5, ATP6V1G1, MARCHF7, TMOD3, FXR1, CLIP1, TCF7L1, KIDINS220, PFDN4, ST13, RBX1, METRNL, ZNF589, EIF1, ATP5MJ, FAABTP, RFLNA, PCM1, MFAP4, PCYOX1, KLHL4, BLOC1S2, SCARA3, QKI, NTPCR, ATP5MC3, ATP6V1F, ZFAND5, ZFHX2, SGCB, CNTROB, SMIM14, TATDN1, KDM5C, RPL36AL, TAOK1, AKAP13, EAPP, UBE2T, PEX2, OBSL1, ISG15, HOOK3, DCP1B, AGRN, TPGS2, PGM3, DKK3, CDK16, TCEAL8, HSPG2, ARF1, RPS16, SECISBP2L, MXD3, RAD23B, RAB6A, MT-ND3, ZFR, CMC2, ATP5ME, H6PD, MIB2, TAGLN, CITED4, TNIK, SPINT2, RPS19, OGA, ASB7, CTIF, SLC12A4, RPLP0, LSM4, MAPK1IP1L, TRIM69, RALBP1, CLNS1A, EPN1, RPRML, VMAC, TMEM151B, ALKBH7, UQCRB, ARF6, RALGPS2, RAB9B, H3-3A, RPAIN, ATP1B2, PEBP1, RPL37A, RPL14, APH1A, FOXP1, CARD10, GPATCH2L, PFDN5, NDN, POLQ, AMZ2, MDGA1, JUND, PFDN1, CAPN2, LMNA, PSAP, CLCF1, TPI1, SREK1IP1, FTH1, ATP6V1G2, LAMTOR3, RMND5B, ASXL3, KIF11, PTPRN2, TNFRSF25, TROAP, IFT81, RUMY4, BUB1, NDUFV1, TRIR, CFDP1, ITM2B, EMC6, CDKN2D, SYF2, COX7A2, DYRK1A, ARSJ, YWHAH, KAT6A, ZNHIT3, PHF21A, KIF1A, XPC, ANAPC11, MRC2, ZNF302, TIMM9, MARCHF6, MID1IP1, ZNF512B, DYNLT1, NSA2, IFNGR2, FUT4, CEP44, STC2, NEDD8, CCDC88A, RNF26, DTWD1, NANOS3, TM2D3, MAN1A2, SYT5, RPS21, BCL2L12, LSM14A, TSC22D1, CAMK2D, NECTIN2, PRORP, RPS20, IKBKE, CFL1, RPS15A, SRP14, ELF4, CDK18, EIF3E, TXNIP, PRR13, RPS13, REEP2, DUSP3, BNIP3L, SOBP, TSPYL4, NANOS1, RPL32, RPL7A, FHL1, RAD23A, PAPSS2, ATP6V1C1, EFCAB7, LYRM4, CASZ1, DEK, CLK4, FRS2, TSC22D2, IKBIP, KIF20B, CCP110, BBX, UBE2H, MARK3, DIDO1, TMEM87A, LRRC17, ZNF37A, RPL4, DDX3X, PTMS, CDK19, TSC22D3, ARPP19, BTF3L4, POU3F2, PLEKHB1, NACA, PLS3, KLHL15, PNISR, MTCH1, KIF20A, GOLIM4, DIPK1A, GINS1, CRIP2, CKB, ARSG, GTF2H5, ARRDC3, RBM24, JPT1, PLK1, PLBD1, NDUFB1, IFTAP, GPSM3, PCDHA10, SNX3, INHBA, RPL7L1, CLHC1, GPC3, STMP1, RHOC, WLS, POLD2, YWHAZ, NDUFB5, DEPDC1, IL17RE, TM2D2, MGAT4B, NDUFB7, PPP2R5E, GPR27, CCDC90B, KIF14, FAR1, HMGA1, TMED10, GPX1, HCFC1R1, NEK1, RIN2, CCDC120, PHLDB3, RPL30, TAF9, NTRK2, TNKS2, MUC12, THY1, DNAJB2, TRIP6, BABAM1, KPNA2, PPP4R2, LNPK, BEND6, ZNF775, EEF2, KHDRBS2, ACTN4, SUV39H1, RPS25, SMIM20, RETREG2, DIPK2A, TMEM47, TMED4, CDKN1A, CANT1, MAP1LC3B, VIRMA, PTEN, RORB, DRAM2, TTPA, TM6SF2, SYNE2, ATP5MK, RPL9, MOB1B, RSF1, SLC8A1, OST4, ZNF655, RAB9A, ERP29, LRCH2, PTX3, RPL38, ISCA2, PROX1, GPI, METAP2, STK11, CDK1, UBALD2, PLK2, C5orf15, CDKN3, MGST3, CNIH1, GAS6, CSNK2A3, ZNF845, DNAJB1, ID3, ZNF672, G2E3, OCIAD2, CRABP2, PABIR2, PELI3, RPL41, NNT, GRAMD1A, ZFP14, SPEN, COPZ1, MZT2B, MEF2A, RPS6, AP1S2, PGM2L1, SPP1, PIAS2, EIF3K, PLXDC2, SH3GLB1, RPS3, FBXO4, REC8, HGSNAT, SQSTM1, SMIM32, ARID5B, WAPL, SSR3, OIP5, DRC3, BRD3OS, CRABP1, RBMX2, MT-CO1, MED18, SLC35E4, SMC4, COX6A1, ATAD5, USP21, CRIP3, MND1, C1orf54, MIF, MEX3B, MYBBP1A, CKAP2, NUFIP2, CELSR1, TPPP3, GLT8D1, TIMM17B, VIM, ANP32B, NUSAP1, SCN5A, ATP5F1E, TYW3, THOC3, EIF4A2, ANKRD12, C16orf86, BRAF, DNAJC16, ARMC1, TP53I13, CDH2, WWC2, CEP20, TKT, UQCC3, TPT1, COTL1, MAPK12, RTN4IP1, YBX3, EPM2AIP1, SLC25A36, ETV4, PRKCSH, PHPT1, SOX2, NUDCD2, COX6B1, TFDP2, MPC2, IFI27L1, RPL10, MAPK6, RPS4X, UBXN11, MRPL45, LSR, DDX6, RFESD, ZFPL1, DDIT3, PCMTD1, PDZRN4, MYL6, TOMM7, NRCAM, SSR2, AURKA, KIF2C, CKAP5, DDTL, CTNNA1, CIART, NEK8, CCDC50, SEC22C, APOE, AHNAK, RAC3, WNK2, SLC25A12, TMEM134, PPIA, PRXL2A, TMEM59, HSPA2, UQCR11, GPM6B, QPRT, VASH2, RPUSD3, CSNK1G3, PRDX6, RALGAPA1, RPL12, TMPPE, CCDC112, NCAM1, SEC31A, PNN, ATG12, EMP3, NID1, LSM5, MTSS2, SDCBP, LSM6, DUSP6, TMED9, SEC61G, ZNF322, ISCU, DYRK4, PTH1R, ASCC2, IQGAP2, CLTA, TMEM232, ANKRD45, RPL21, FRYL, FNIP1, DLGAP5, IGF2BP3, SELENOK, RESF1, ACYP1, DUSP16, RPL36, TIMP3, RBM39, MED14, AK4, ARL4C, CXCL12, HDAC9, JAZF1, LDB2, AP3S1, SERTAD2, ZBTB20, TUBB4B, ZFP36L2, TAS2R4, USE1, ANKLE1, ACAT2, CTNNB1, CNNM4, HES4, FAM177A1, NDFIP1, TMEM165, TMEM9, DCHS1, PHLDA3, SPCS1, ATP6V0E2, ITGA2, LAP3, KLHL9, GALNT8, IL13RA2, TM9SF4, MED28, RABEP1, COX5B, SAT1, ZBTB8B, STARD3NL, VKORC1, ZFP41, TBCA, CHD7, PLEKHG1, SRR, SKA2, IGBP1, CTSB, IRS2, PSMD9, NEDD9, KIF5C, CES1, NAPRT, RNF7, KMT5A, SUPT20H, DCTN3, PAIP1, JADE1, LIN37, KLHL5, HSBP1, SRRM2, STK24, ARX, TSKU, H2AX, PBX2, OPHN1, MT-ATP6, HMGN3, RNF5, INPPL1, EIF5AL1, RNASET2, TRAPPC6A, NENF, GNS, MSH5, PDHA1, TGIF1, VDAC2, NBEAL1, LCMT1, PLPP7, CPVL, MXRA8, CBFA2T2, SLC41A2, MBTPS1, EPHB6, MICOS13, MAP4, SCOC, UBE2E3, RHOA, SPECC1, ATP6AP2, RPL23, EPS8, PAK2, GPBP1, PLD3, PRDX5, H3-3B, SPATS2L, LIN7A, SUCO, TMSB10, FOXA1, TTC32, TRIP12, PSMD10, KLF3, ZNF585B, ANKRD50, MRPS33, CCNA2, OLFM2, GNAI1, NIN, SLC25A5, PHF20L1, RAMP2, ATP6V0D2, CIDEA, TIPRL, ARL6IP5, ATP5PF, ENY2, OAZ2, ZNF410, POLH, CWC15, PDK3, CBX6, CDH11, GSPT1, FAT1, AGAP1, NFKB2, SCLT1, RPS7, CDCA8, SVBP, ECHDC3, RPS9, BRI3, SF3B6, COPS2, UBE2A, KIAA1143, MEST, SPARCL1, DZIP1, KCP, BASP1, FGF10, AHDC1, IPO5, ANAPC16, NT5DC2, C22orf23, ADISSP, SMC1A, RPS2, CHD1, HAX1, ZKSCAN1, RPSA, ACTG1, RAB7A, RPS18, ALG1L2, P2RY11, FEM1B, DYNC1I2, SEC11A, TUBGCP3, HDLBP, ZNHIT6, LIN54, CMTM8, TFG, RNF181, FRMD4A, SRSF5, H1-5, SEC62, ECHDC2, HLA-B, UQCRQ, COL1A1, PACRG, SRF, INA, TUBA1B, PDCD2, ZNF707, LTA4H, PIK3R2, SAT2, ATP5MG, COX5A, CAVIN1, GSTM3, UBXN1, GPX4, WDR13, PAPOLA, RALY, PACSIN3, EPDR1, RPS6KA1, ADAMTS1, MRPL32, WNT5A, MLF1, SEPTIN11, RAB33B, C5orf24, ZNF425, RPS5, NDUFS7, EVI5, PIGA, SRCAP, MEGF11, ERF, RPL18A, SPRY1, SMIM26, H3C1, CDC25C, CCNI, MYL9, EIF3H, NKAIN4, ARHGAP5, FNDC3B, IGDCC4, RPL17, SNRPD2, MAP3K12, GLCCI1, CCZ1B, DCP2, LTBP1, SDK2, EIF1AY, SSPN, FUNDC1, MRPL33, EEF1A1, MTURN, EPOP, FRMD4B, EXD2, NUTF2, STAG2, SERPINF1, SMARCA2, S100A10, SYTL4, HDAC5, CHML, HINT1, DPP7, STK17B, CNOT4, CNIH4, CCNY, RPL22, H1-0, VPS13A, APOOL, ASPH, SLC60A2, EFNA1, GRSF1, PNMA2, UBE2Q2, HIGD2A, PAWR, MED21, SLC39A6, CDC25B, PRRC2A, MRPS24, EIF5A, DBF4, MAST2, ACAP2, NELFE, CTBP2, RAI14, FAM174B, LRRFIP2, PLEKHA5, SUSD3, UBR5, RPL39, UQCC2, RPL6, RPLP2, RPGR, GRK3, USP35, KIF1B, GLG1, SARM1, GPM6A, OPTN, DOK4, RNF130, NUDT17, FBXO5, PPP2CB, CPAMD8, ZNF136, SPARC, MIDN, SLC43A3, KLHDC10, RPL13, SSBP2, ZNF888, RPL28, WNT2B, CDS2, BET1, MPP3, ITSN1, LIX1L, TRAPPC14, REEP5, TOP6BL, SMIM8, WIPI1, SCN8A, RPL37, CD164, HNRNPUL1, PRC1, LYRM1, EIF2S3, LAMTOR5, DSP, KMT2E, PSMG2, ZFX, SLC16A4, ACTA2, WIPI2, MRPL41, RAB4A, MAD2L1, GPRC5C, PTTG1IP, CCNB2, CLXN, ENOPH1, ARSA, METTL9, EIF2AK4, EIF4EBP1, PHIP, MAP2K7, ERH, ZNF747, ATAD1, TCOF1, ID2, NPIPB4, TUBB2B, CTDSP2, PSIP1, RPS26, RNF38, NDUFA1, DCAF7, SNX17, SLC71A2, TRMT112, MT-ND5, TMEM268, RPL36A, GRK6, TMED2, PHACTR2, ZNF699, SMS, KIF5B, RPL35A, CHD2, CRB2, ZNF274, IFITM3, BUB3, BRD4, HS6ST2, UQCRH, CCNB1IP1, NFE2L2, GAS2L3, IGFBP2, TBL1X, RIN3, RPLP1, SMAD3, IL7, HIVEP1, TPM4, FKBP8, CYSTM1, COPS8, IRX5, CNBP, CCDC88C, DEMA1, ATXN7L1, HPRT1, SLC16A1, ZNF550, CFAP65, CBL, NEDD4L, ZNF646, RPL11, UTRN, ID4, RAC1, ZMYM4, PPP1CC, ADM5, TRIM9, SH3BGRL, MID1, CLDND1, RHEB, RPS8, SHISA4, AEBP2, TOX2, BCAS4, SAMD4B, RPL18, ZFAND3, MT-ND4L, TLK2, DYNLRB1, ACVR1B, PHKA2, HNRNPM, CPNE1, H2AC17, B4GALT4, MLLT10, NDUFA5, RAB5A, PPIC, MORC4, PRMT2, SETX, EFHD1, EFNB3, BUB1B, CCDC59, SH3PXD2B, PGAP1, RAB5C, HINT3, EHBP1L1, CEP170, YBX1, ITGB1, STRAP, SUGP2, MAP3K6, EMC9, TCEAL3, TMEM14B, EIF2S1, NSD3, NDUFS8, EBF3, FN1, SMC1B, EIF3L, HJURP, LNX2, TUBB6, CA14, HSD17B14, AHCYL1, BBC3, WFDC1, STARD7, NKAP, GINM1, LENG8, NF1, STUB1, NLGN4Y, NMT2, CMTM7, ZNF420, BMI1, PRAG1, RPL15, ZBED11, NR2F2, ELAVL3, RPS11, TMSB15A, SLC25A3, BLVRA, ANXA2, XIAP, TRPT1, NONO, GSTM5, RUSC2, OARD1, SLC2A12, PIM3, CFAP54, TJP1, FBXO7, DUSP10, FAM229B, PTMA, TTK, ZNF517, DACT3, C12orf75, TSPAN13, PHF6, PANO1, MEF2C, UXS1, SEC11C, CHD9, GAMT, IFITM2, RASL10B, EIF1AX, ABT1, MIEF2, CHAMP1, NHLRC3, KIF19, DDX3Y, OFD1, MOSPD2, CENPF, RAP2A, SETD3, NUCB1, CD109, SLC38A2, SPAG16, UBE2I, PQBP1, ACOT9, OSTC, NR1H2, TTYH1, EIF2S2, UBE2C, TRAK1, MRPL38, ABI2, CFC1, TMF1, FAU, NUDT4, BEX3, AAMDC, USP7, RPL26, DDIT4, CEP112, CAMTA1, B3GAT3, AHCTF1, UBL5, KLHL3, BANF1, COX8A, CKAP2L, CLCN3, HDIP1, FAAP20, TACC3, FBXO22, RASGRP3, KIRREL2, BSDC1, CHIC2, RNF145, PPP2R5C, HMGXB4, RHNO1, FAM193A, BORA, PPME1, TAX1BP1, GADD45G, CETN3, SEPTIN7, PHF20, PPP1CB, BAG6, OXTR, HMGN1, MAP7D3, EIF3F, CLIP4, ZFP91, NPEPPS, ZBTB22, MRPL42, ATF4, ARID2, TMEM258, NTAN1, UBE2E2, CCDC24, KXD1, CD63, POLR3GL, WASF2, ACKR3, BIRC5, GNAS, RPL7, PPP1R2B, GSE1, SNRNP27, AK5, PDGFC, SPC25, SESN3, VAMP1, EIF1B, ZNF225, CCNG1, HPCA, TRAPPC2L, PTRHD1, RICTOR, WSB1, NEK6, PCBD1, RPL8, KLF6, RACGAP1, GPSM2, SEM1, COL1A2, ASPM, FCHSD2, CAMLG, MZT1, FPGT, BOD1, UCP2, GCA, MAP1LC3A, SFRP1, CFAP97, ATP5F1D, ELOB, DTYMK, AGAP4, CYBA, PRRC2B, EFEMP1, BCL2L13, CEP55, TFE3, ARFGEF1, FAM169A, NFKBIZ, ABTB1, MRM1, MORF4L2, PLAAT3, SMCO4, RPL27A, MIGA2, GTF2A2, AMN1, LCORL, SLC66A3, HSF2, PALLD, SOD1, RAB10, EHBP1, CD99, EIF4B, CIAO2B, OLFML2B, RPS27L, MPST, TTR, HEY1, PPDPF, CENPQ, BCHE, DAZAP2, UPF3A, MKRN1, AKIP1, SBF2, POLR2E, ZNF451, CKS1B, NR1H3, ZNF558, DMAC2, SELENOW, NAAA, CDAN1, RPL29, DSG2, MYEF2, SARAF, RAN, RPS24, PIK3C2B, SERF2, LTAP1, ATP5MC2, MYO16, RPS17, RPS10, MCAM, ZNF518A, NBPF1, EPHB2, CENPA, KCNMB1, STEAP1B, C4orf46, HMGB2, RPS28, SUMO1, MVB12A, MTX3, TXNL1, CKS2, NPC2, ZNHIT1, APLP2, TMA7, PLEKHH3, PUF60, XPO1, ARF5, MYO9A, NEK2, UTY, PITX3, PRDX1, NUCKS1, AKAP12, CNOT7, FAT3, PUM1, LNX1, MED30, RPL35, EXOC8, SORBS3, ZNF74, EPS15, RPL13A, FLNA, NNAT, PRR14L, GLRX5, ZNF32, MT-ND4, MFAP3, ATP2B4, PHKA1, ANXA5, KATNAL1, TMCO1, BLCAP, NOA1, RPS23, HIPK3, PNRC1, FAM20A, C22orf15, AMBRA1, ZNF580, ZNF543, CD99L2, CTNND1, ARPC1A, RP2, MARCKS, ATP6V0B, AGPAT2, SEPTIN6, PDLIM5, YWHAE, RSL24D1, CELSR3, KIFC2, AFF4, BTG1, GLIPR1, GDPD1, CELF2, AFTPH, ZNF433, TNFRSF10B, SLC7A11, CDKN2C, MKI67, RTL8A, CCNK, DYNLL1, OSER1, FAM114A1, PCNP, CFL2, FBXO15, GPC4, SARDH, SEC61B, RBIS, STXBP5L, ZNF644, SUB1, ETS1, RCN2, CBX7, WDR54, NIBAN1, UBE2B, GSTP1, BLTP3B, TPM1, SHMT2, VEGFB, MIB1, ASAH1, ZEB2, PTP4A2, VAPA, ODF2L, ANXA2R, ZFP36L1, BLVRB, CLIC4, RBMX, CEP350, GUK1, TMEM50A, KIF18A, CMIP, EVL, SNRPB2, AGPAT1, ZEB1, C5, TMEM106C, FREM1, KCNC1, SOX21, TMEM256, TMEM219, BRK1, DIP2B, CNPY3, BEX1, MRNIP, SERBP1, CTHRC1, CNTNAP3B, ATF2, BRD3, TAF7, IFI27L2, POLM, SMAD5, FOXJ1, MINDY2, RB1, SCMH1, STX2, HNRNPCL1, IQCJ-SCHIP1, P4HA1, PRDX4, CLDN11, MT-CO2, FSTL1, APIP, ALCAM, PCBP1, HOXA2, TUBB, GAPDH, CEP57L1, SAMD4A, SCARB2, ECT2, NEXN, CSRP2, UQCR10, DUSP4, MAFB, FAM107B, CDC20, COMMD6, IFT172, IMMP1L, COA1, YY2, RB1CC1, COX7B, FABP7, RPS12, STMN1, MFGE8, MZT2A, TMEM160, CEP70, NSD2, EDEM3, NPM1, TENM3, C10orf90, RCN1, RPS14, MRPL23, SLC3A2, NBPF26, RPL27, WDR36, ATP6V0E1, C6orf62, TBC1D9, ADGRV1, ZNF277, RAB39A, HSPA1A, SFPQ, SCAPER, VGLL4, NAP1L1, DLGAP4, ERLEC1, RPS27, PLPPR5, POPDC3, UNK, STK17A, KMT5C, FJX1, PPP3CA, MAX, ZNF397, GNB2, SAR1A, SESN2, PSMA1, PTGES3, MRPL10, CCNG2, ATXN1, TCEAL4, EEF1D, SSNA1, ZNF45, TMEM65, JTB, SS18, ARFGAP3, CLDN23, UBA52, SYAP1, CCDC82, GADD45B, BEX4, DZIP3, TIPE1, TCEAL7, TCEA1, CDT1, EFNA3, RPL26L1, TRAPPC2, NPTXR, RNF135, MDM2, DOT1L, CEP85L, PPM1K, DCAF5, TNRC6B, STAU1, LRRC7, AZI2, TRAM1, ARL3, KNSTRN, BSG, RPL23A, ZNF792, SLC25A37, REEP3, LCA5, RYK, MXI1, CLIP3, OAZ1, ZNF782, ATXN2, SGO2, CAPRIN1, ACTG2, MPLKIP, COL2A1, KIF1C, JPT2, ADD3, KLHL24, HIVEP2, MRPL18, HMGN2, TYSND1, ZNF721, FTL, PLEKHH2, KNL1, HNRNPC, BRSK2, RAB2A, SELENOP, LRP1, GNG5, ENOX2, OXA1L, WBP11, DLK1, C1orf198, DONSON, NIPBL, EXOSC9, SMOX, PLCXD1, ITFG1, DDX17, ARHGAP11B, COX7C, CEBPZOS, PHLDA1, PHF3, USP1, PSRC1, NCAPD2, CDV3, SULF2, CDK10, CEP57, ZNF165, CDC50A, SERHL2, PFN1, EEA1, NEBL, NME4, TRAF4, PRH1, GREP1, HMGB1, MTHFR, PDLIM1, EMD, RAPH1, UBE2D2, KANSL1, CCDC80, PNMT, MAGI1, ATP6V1D, CCDC191, CALM3, KIF2A, KLHL7, NOP53, YPEL1, BNIP3, PKIB, TLNRD1, ZMAT3, SMARCA1, ARL16, NDUFAF3, LPP, HEG1, AURKB, CDK5RAP2, PUDP, HEBP1, ZNF280C, RTN4, ADPRS, ETV5, CDKN1C, RACK1, RPS3A, ZSWIM5, TRAPPC1, APOC1, CD47, SPC24, SFSWAP, ERC2, CMYA5, IFT52, UBE2D3, APLP1, UBA1, RAB14, MMP11, PCSK1N, N4BP2L2, BAIAP3, ZNF141, RNF212, MED17, ZNF700, ZNF226, ATP5IF1, KIF23, REEP4, WIPF1, WWP1, H2AZ2, RBBP7, PABPC3, H2AZ1, UCHL1, INSR, PAXX, SYT1, AJUBA, ACTR2, XXYLT1, DCTN2, MRPL51, RIPOR1, ARID1A, DAP, TMEM163, EPB41L5, CAPZA2, MDK, UFSP2, FARP1, COL5A2, VPS13C, PTTG1, KDELR1, COX4I1, SDHAF1, SCUBE1, PCBP2, HERPUD1, CAPZA1, UBE2S, PPIP5K1, CLMP, MAD2L2, GULP1, RPL24, SEC31B, ZBTB11, EPHX4, ENAH, CSTF3, SET, HMBOX1, CDH8, PTPN11, SKIC2, MTHFD2, SNX13, ZC2HC1C, PPP4R3A, ZNRF2, PMPCB, COX6C, GDAP1L1, PVR, NDUFS5, CCND2, SLCO5A1, RPL5, RNF152, IFNAR1, DYNC1H1, ZNF638, KIAA1586, EIF4H, ITGB8, ARMCX3, RAB21, RPS27A, CEP76, OGDHL, CREB5, TAB2, CNN1, B2M, SUMO2, SIVA1, RPL3, EDF1, RFC1, SLPI, CXXC5, MLF2, USP9X, PCDH10, DALRD3, FAM131B, RPL31, ARHGAP11A, RGMB, CASK, TTC3, SIRT5, KDM6A, SLIT2, PGLS, C19orf53, DNAJC15, CCN1, MMP2, ZNF462, MYH9, ADI1, ERGIC3, EEF1B2, CHLSN, VAMP2, EGFL7, GOLGB1, RAD17, CENPV, MT-ND2, MRPL57, SNX6, RPL34, EPHA4, CALU, CIRBP, SAP18, CEP97, RPL19, RRAGD, IMPDH2, HSP90B1, ANKRA2, N4BP2, TRIP10, KRT10, SVIL, IFT20, SMIM7, YWHAG, MAN2A1, SERPINI1, CDCA3, COXFA4
Column: 41467_2022_32229_MOESM8_ESM.xlsx-NSC2b-gene
Caption: cells across any of the 9 clusters and the root cell population. Among them 8,**5**  Supplementary Dataset 5

Genes (503): RNF168, EIF3B, ACTMAP, CALM2, HCFC1, AMMECR1, SNTA1, RPL28, TRDMT1, RPS18, RSPRY1, SETDB1, HNRNPA1, DCLK2, CFAP126, WDR55, SOD2, RPL7, EIF4A1, HERPUD2, BEX4, KCTD11, TADA2A, RMND5B, NQO1, ICA1, DNAJB12, SUMO2, ZNF559, PRELID2, ATMIN, LASP1, CCNI, UBE2E3, RPL27, RPL21, FKBP1C, RPL5, RPL13A, RPS9, NME4, SCAPER, LRTOMT, RPL39, OTULIN, ALS2, MGAT1, BOD1L1, ISCA2, POLI, NNAT, CNIH3, SUCO, PIH1D2, TAF2, RNF214, RAB40C, MALT1, B3GNT5, RPLP2, RPS6KC1, ATP5MG, RPS4Y1, TPMT, DCUN1D4, CEP85, MTRR, KDM4A, SLC39A1, ADAM10, CKB, E4F1, RBM6, CLDN11, DCAF16, RBPMS, PEX7, TMEM25, ANKFN1, ARHGAP12, MSL2, EEF1A1, BPNT1, ACTB, SLMAP, RPS23, RPL37, TAF13, ZNF140, FNTB, CDKN2D, GIGYF1, ZCCHC8, ZNF90, THAP10, PACRG, DSTN, RPUSD2, PGM2, USP18, TIFA, PHETA1, RPS8, GPX3, EPOP, TXN, RPL19, GUK1, COMMD6, MAP4K3, EIF1AY, IFITM3, PRKAB1, ZMYM3, HMGB2, NAP1L1, ZNF454, RPS13, RIC8B, IRF7, TMSB4X, DDX59, SYNC, CYB561D2, GFM2, CNBD2, TBC1D20, RPS12, RPL31, KPNA6, TRAPPC6B, RACK1, FBXL3, EPCAM, TYW5, PFKFB3, RPL32, PPP4R1, CALCOCO1, PRPF40B, RNF121, MIEF1, SLC35F1, SCYL2, LPIN1, RPL3, SPR, FBXO10, GTF2A1, ST6GALNAC4, PNMA8A, COX4I1, ZNF431, ZNF778, GTPBP1, TNFRSF21, RUFY3, MTARC1, DVL3, AHI1, PRNP, DCTN2, VPS8, ZC3H18, TMEM91, NEBL, RAC3, SDR39U1, SH3PXD2B, PCBP2, RPS24, EPB41L4A, RPS27L, EID2, TPST2, PARP14, TUBA1A, PPP1R10, H3-3A, CCNJL, WDTC1, PPDPF, CHTF18, TRIM41, PIGK, METTL15, FHL1, TOP6BL, WHRN, MAP2K6, FTH1, PCMTD1, GPR137B, CKS1B, CDC25A, PLOD1, LRRC14, ASXL2, FLT4, MSL1, CYLD, TIPARP, ZMYND19, RPL9, TULP3, PALB2, OAF, CDADC1, TMED8, TUBA1B, ZNF669, ERLIN1, RPS14, RPLP1, ALKBH6, POMGNT2, ERCC2, SLC4A1AP, SLC25A53, ADAT2, SAT1, RPS29, SIRT3, RAN, FBXO45, HMG20A, MTSS1, RPSA, ZFYVE19, PRPF39, GFPT1, TCEA2, RPS3, RPS4X, GOLM2, LIPT1, RPL15, EFCAB7, MTHFSD, PFN1, FAM89A, CCDC91, HSBP1L1, UFL1, CYP51A1, DTX4, TEKT2, ZBTB17, RPS16, PDSS2, MED13, CTHRC1, SCMH1, UNC13B, EEF2, DUSP22, RPL41, LPGAT1, RPS15, SLC25A12, TSC22D1, WWP1, PER2, TIMM17B, RPL11, ASB8, BOC, CEP68, ELMO2, FIGNL1, RPS19, ZNF621, VIM, FAM53C, PFDN5, RBM12B, FLNB, AARSD1, ANXA2, WIZ, SLC25A5, VPS16, CTDSPL, RAB35, SYDE1, NR6A1, ATP5MC2, TTLL4, RPL38, BRD2, ZNF343, RASSF4, RPS15A, C10orf88, CAB39, MIB1, ACTG1, AKT1S1, SMURF2, UBTD1, RPL10A, FLYWCH1, PABPC1, MYL12B, PPFIBP1, RPL26, UBQLN4, SAYSD1, MCEE, RPS26, PGPEP1, POGZ, NELFA, RPL14, ANKIB1, PYGL, NECAP1, MGRN1, DCTN1, NCBP1, THEMIS2, MOCS1, DHRS7B, RPL29, CDC37L1, C17orf100, PRDX5, TBC1D17, ZNF519, KIAA0753, KLHL2, DECR2, MKNK1, RPL13, NRSN2, GPHRA, RPL7A, RPS3A, STOML1, RPL24, PLCD1, PDCD2L, ERO1A, PACSIN3, METTL6, SRGAP3, RPL10, RPL35, FBXO7, CCDC6, RHBDD3, OSCP1, EIF1, PCYOX1, EID2B, ARL2, ECEL1, RPS25, RPS7, RPL30, MAP1A, MFN2, KBTBD7, PIANP, PGM3, PCGF3, TATDN1, SMS, PRKAA2, SPIN1, TPT1, RPL18A, ABITRAM, SRP14, RPL4, PPP1R3D, POFUT3, NOTCH4, LIN52, EIF3E, RPL37A, RPL23, SMIM32, PISD, RPS5, RPL12, GMEB1, BET1L, PLSCR5, CREB3L4, RPS27, ZNF200, HERC5, RNF44, CHST11, PSMA6, PDE12, LIPE, NFIL3, DNAH9, NBPF20, PELI2, TANGO2, SLC10A3, KHDC1, RPL35A, SRBD1, EPS15L1, NADK, IKZF4, LDLRAP1, UBXN2B, FAU, ATP5MJ, SCLY, RARA, NOL9, RPL18, PROM1, RPL6, CCNG1, NAT9, GABARAPL1, TMEM225B, RPS17, NHSL1, NOP53, BEX3, TPM4, HMGA2, CERS4, PLCB2, TOX3, IL13RA2, PTMS, TMSB10, CTU2, MYO5A, PARP11, CHST14, NSMAF, SLC48A1, SUB1, RPL27A, RPLP0, GAPDH, CDK5RAP3, RPS6, RHOBTB2, AFG2A, RPS20, EBF3, PHPT1, PREX2, NASP, GNAO1, CYB5R4, COG5, TLCD3A, PKIB, MXI1, BRIP1, TDRP, WWTR1, RPS2, ABCF3, PQBP1, XPOT, ABCD3, EP400, ARL8B, RPL36, GPR143, XRN1, SLC12A5, ABHD13, ZNF837, HAX1, FAN1, TOR1AIP1, WHR1, TCAIM, GSTP1, CSPG5, RPS28, PDE6B, TUBE1, RHOT1, SLC25A3, DNAJC15, RPS27A, RPL8, NHSL2, FEM1B, TTC7B, RPL34, ZNF148, ZNF776, PIAS2, MORF4L2, NACA, SAP130, ZNF789
Column: 41467_2022_32229_MOESM8_ESM.xlsx-Apoptotic_NSC-gene
Caption: cells across any of the 9 clusters and the root cell population. Among them 8,**5**  Supplementary Dataset 5

Genes (550): PBX1, BRD4, PEA15, TRIM3, TRIM27, KIFBP, MRPL43, PSMD5, OPA1, COMMD1, FANCG, SUPT7L, GLT1D1, KCMF1, MPHOSPH10, RECQL, CLCC1, TUBGCP3, CANT1, SPSB4, ACTR3B, KARS1, WDR86, ORAI2, NOP16, MAP9, CBFA2T2, LENG8, FAF1, ZNF331, CENPP, MAGT1, SIRT6, UPF3A, DYNC2I2, MRPL28, VPS26A, MED16, TRIM59, CYB5R4, SQSTM1, CARD10, UBE2G1, RCL1, PAXBP1, HMCES, RPS19, HSPA4, ARFGAP3, AFMID, ELP6, IAH1, C12orf60, PRIMPOL, CREB3, PCBP4, EML4, CMPK1, MRPL54, RPUSD4, ARL17B, SRP68, AARS1, SNX1, LIMD2, ISY1, TXNRD2, CFAP77, NDUFAF6, GRAMD1B, MBD4, TMEM254, CDC7, SRSF4, ZC4H2, RNF141, SCAMP2, CLSPN, CIAO2A, ARID3A, DKC1, AP1B1, FNBP1L, SPAG9, GM2A, LCA5, NDE1, SNCA, MTCH1, UBE2F, MTPAP, GIPC1, SPATA33, GCC2, ATG101, PUSL1, NAA20, DDX42, DPY30, NPRL2, DUSP6, RHBDD3, PSMC5, FAM193A, CDCA5, GTF2F1, SAMTOR, CYTH2, ERVK3-1, COX10, DCAF4, MAPK8IP1, STAT6, CAAP1, PEX13, SDAD1, ARMC6, SIRT4, PNPLA6, FAM50B, SGO2, TSEN15, CNOT10, SEC22B, ACTR10, RTCB, YTHDC1, DTYMK, ATAD5, CHEK2, NTAQ1, LRIG3, MSL3, LAMP1, IMMP1L, CIBAR1, TGS1, CCDC57, NAXE, RAB5C, SPIN2B, PNP, DNM1L, WIPF2, SMARCAD1, XRN2, SNN, SAP30BP, ZNF836, RABGGTA, MRPS18C, ARNT2, ELOVL4, KIF11, TOLLIP, YAE1, COA8, ANKRD18B, KIF9, OAT, UFSP2, ZNF343, SIRT2, GLRX2, GSDME, TIMM17B, PARP4, FGFRL1, SGCB, MAML1, MTRF1L, LURAP1L, RAB5B, CDC42SE2, EXOSC5, RNF139, MRPS26, CENPT, ZNF148, ISCA2, GPBP1, B4GALT3, NDRG3, VPS35, QTRT1, TPBG, SHLD2, TTYH1, AAMDC, ZC3H7A, THOC2, TM2D3, HCFC1R1, PHYH, ARL6, SMIM26, ACIN1, TIPRL, ENDOG, TAMM41, AXL, DNAJB1, COPS3, PGGT1B, TIMM22, PDCD4, NUDT15, FH, PCYOX1L, HSD11B1L, SPSB3, STMN2, NT5C, RHOD, ZCCHC9, UBA2, PITHD1, MSI2, TUSC2, DFFB, SLC33A2, ORC4, CORO7, DUSP11, CORO2A, CRYZL1, POP5, ARAP1, LIN28A, SEPTIN10, NUP107, FAM234A, UBXN11, PELO, SMC5, ICE1, ZNF184, DPM1, PTPRS, FBXO22, SNW1, MRPL10, IP6K2, BROX, OTUB1, RBBP9, CNTNAP3B, CDKN2AIP, TBPL1, GAR1, PIGF, RAB5IF, TMED5, CCBE1, PEX39, CAPG, NQO2, SF3A3, AKR7A2, CDV3, HMG20A, ANKRD26, REPS1, PRRC1, CUEDC1, SF3B4, LIPE, STARD13, CRIP2, IER3IP1, GFM2, APOO, TRAPPC2B, GEMIN2, MPV17L2, SH3BP4, RAB24, FAM169A, ELAC1, ASNSD1, DENND10, PABPC1, ZDHHC12, ATAD3B, CHID1, COP1, ARL6IP6, C1orf198, CYB5R5, WDR45B, ASPH, HOXA2, DPM3, CEP57L1, CNOT11, HERPUD2, FAM50A, RAMAC, NAP1L4, AMPH, MYO1B, TTC1, ELAVL1, WBP11, SLC25A12, ENTREP3, LIX1L, ENTPD6, CCDC66, TRMT61B, MRTFA, PKIA, RNF130, BTBD1, CLPX, ZNF595, ZNF273, HPRT1, BDH2, SIKE1, SCCPDH, RAB11B, MAT2A, EPC1, AHSA1, TMEM9, PTER, PRKAB1, DNAJC17, INPP5F, SWAP70, ADO, STX18, GSTZ1, SH3GL1, COQ10B, ZNF544, RAD51C, PSMB10, TRMT6, DBH, SNX2, RBL1, LGALSL, ASH2L, TFG, DCTN5, ANTKMT, SSBP4, FOSL2, MCUB, RASSF2, MAFG, JAK1, SCPEP1, DDX27, BRD9, FSD1L, TRIM68, LLPH, PINK1, FKBP1B, HAS2, MGAT1, ANKRD13C, CRIM1, NKX6-2, AP1AR, MAT2B, COA7, MAP4, INSIG2, CHD1, RIOK3, GTSE1, MADD, SDC4, TXNDC9, CMTM7, THUMPD2, MCAT, AJUBA, STK16, DDIAS, MROH1, DNAJC2, MTAP, ZNF839, TBP, SUMF2, EXOSC4, TRO, CRNKL1, ZNF608, SEC61A1, NOLC1, FSIP1, DFFA, CAPRIN1, IFT140, SNX12, MPV17, GMPR2, TAF15, SUPV3L1, CRBN, PAPSS1, SMIM20, HMGA1, ALAS1, CEP95, DERL2, PELP1, MIS12, CBR4, TMEM69, COL6A1, HSPB6, FHL2, INPP4B, IVD, PEX14, COA5, RBM6, DUS4L, DCBLD2, RTCA, DNASE1L1, MBLAC2, CORO1C, CSNK1A1, PPP3R1, AKAP19, INSIG1, TLCD1, CASP7, ZNRD2, GSTO1, RALB, GPR176, PARPBP, NIT1, TMEM39B, TSACC, RDH14, SEC14L6, PRMT5, PFKM, IMPA1, RABAC1, GTF3C5, DMTF1, MORN2, RPN1, KCTD7, ACAD8, DAG1, IFT74, SCRN2, VPS36, GALNT16, SHLD3, TRIM13, GBE1, GRB10, SRPRA, GEMIN4, MRPS5, RRAGA, NSD2, PDCL3, EVI5, ATRAID, HDLBP, KIAA0232, ZNF33B, MARK1, THUMPD1, QKI, PAK1, STK4, GULP1, MYADM, C2orf76, PFDN6, BRCA1, TALDO1, TRMT10A, SNRNP200, TIMMDC1, ESCO2, SMIM10L1, HERC2, DNMT3A, ATPAF2, AP4M1, IFI27L1, SWI5, TBL1XR1, APLP1, TUBB3, WRAP53, GEMIN7, ZNF219, DVL1, YIF1B, ARID5B, PREP, USP33, CHST14, DYNC1I2, MEN1, RSPH3, COMMD7, HECTD2, CBR1, TRNAU1AP, SMC2, ITGB3BP, QTRT2, F12, EPSTI1, SREK1IP1, MCRIP2, CDCA7, MIEN1, FBXO5, COG4, NOL11, MPP7, ZNF93, PNKD, SLC5A6, ETAA1, GMFB, DPCD, NSMCE4A, GDE1, PFKP, PPP1R18, DNMT3B, RPP30, FEZ2, DDT, CWC27, TMEM179B, NCKAP5L, NOXA1, SEC61A2, ABHD12
Column: 41467_2022_32229_MOESM8_ESM.xlsx-Apoptotic_NCSC-gene
Caption: cells across any of the 9 clusters and the root cell population. Among them 8,**5**  Supplementary Dataset 5

Genes (465): CNOT12, AKAP8, TP53BP2, SPECC1, RPS6KL1, ARHGAP1, ZCCHC14, RPL12, MEMO1, ZNF776, USE1, RPS4X, POT1, FBRSL1, PANX1, ZNF334, CEP20, RPL5, PNCK, BLTP2, CCT3, CYP46A1, SOAT1, COG1, RABEP2, TMEM222, CDH19, HEATR5B, EHD1, RNF144A, RPL34, PDE3A, MBLAC2, RPS17, PAQR6, ADCY6, RPL30, RPS15, ZNF419, RPL11, NYNRIN, ZHX3, LIG3, ZCCHC12, DROSHA, GRB10, RPS26, TACR3, COQ8A, PLEKHG5, HMGA1, RUSC2, SMARCD2, AGAP2, HOXB2, DENND1B, STAR, RPL3, ZNF598, POLG, FILIP1L, HAPSTR1, RCCD1, TSTD3P, GPD2, RBL2, ZNF567, RPL15, PCNX2, STMN1, HIPK1, DNAI3, ZBTB33, SRP9, PAQR8, ZBTB7A, RPL23A, OSTF1, GNPDA2, NT5DC2, EPO, ALS2, MT-ND5, TFCP2, LRRC34, SYPL2, DPP9, CDRT4, RPL19, MT-ATP8, FTL, ACTG1, NCOA3, RPS27, RIN3, GAPDH, NBPF11, MORN5, UTP18, PGBD2, SLC33A1, ACTB, CSRNP2, TMEM39B, SEC14L5, MCCC2, NF2, METTL22, PKD1, ZBTB24, WDR44, PRRG1, ANKRD52, ECHDC2, THAP10, CEP89, SLC25A43, RPS28, TTLL5, TDP1, PKIB, HSP90AB1, RPL39, CEP170, SHROOM1, ARMC9, ZNF605, SENP1, B3GNT8, TMSB4X, CSTF2T, RPS14, SLC38A4, PTPN4, EEF1A1, STXBP5L, ZMIZ2, ANKDD1B, ABTB3, IRX4, FITM2, OCRL, PARP16, ST8SIA2, NUP188, ZNF284, JAK2, ELMOD3, RPS2, HSPA14, SBF1, APOM, VGLL2, GALNS, RRP12, NTN4, EXOC8, CCDC86, SMIM10L2B, LIMK2, TCEAL8, ARPC5, RBM44, KHDRBS3, TMEM74, PCDHA9, RBM19, GRAMD4, RPS5, LINS1, HSD17B8, RPL22, RWDD2B, COMMD10, RC3H1, CENPQ, EEF2, INTS9, STX1A, TLCD5, SAP130, DLG5, RPL18A, WBP1L, ANGEL2, BEX4, POM121C, TPT1, MFSD12, GVQW3, NUBP1, RPL10A, RDH13, ANKRD36, CA11, FAM131C, TRIOBP, ZBTB8A, GPRC5B, RPS15A, IPO11, RBM43, CENPO, RPL6, UGGT1, RPS27A, AKAP3, ERCC2, UTP20, ZNF470, SNAPC4, WDR27, PIGM, PPP1R3D, UBOX5, INPP5K, P4HA2, DGUOK, RYR1, COPS7A, PRMT3, ENC1, ZKSCAN7, THAP9, RPS23, SLC47A2, BTBD2, ZNF14, ASAP3, CKMT1B, TSTD2, BRPF3, ZFYVE19, ZNF808, OIP5, RPS12, UBE3B, INTS6L, ATF1, FIP1L1, TFE3, MRPL57, EIF1, ZDHHC20, TUBB, RPL14, SIRT1, SLC25A29, MED9, EIF2S2, MACIR, RPL35A, OGDH, ZNF606, CCDC77, PCBP2, LEMD3, SAMD12, ZNF623, ZNF175, CENPB, MTFMT, CA9, PPM1E, ORC2, DENND6B, RPLP0, VAMP1, C5orf22, RPL21, RPL9, ORC1, ACD, HLX, SLC25A20, FTH1, USP38, VPREB3, TBC1D10A, RPS8, CSTF2, MDFIC, OSCP1, INF2, ANKHD1-EIF4EBP3, PHF8, ZSWIM4, BANF1, RPS9, OBSL1, ZNF414, TRIM11, GLIPR1, RPL31, ZNF701, EIF3L, TMEM260, BEX3, BEND5, SHANK1, PALB2, CD81, SMC5, ZNF224, CUL7, ZNF614, LRRC8D, FOXD4, RPL36, DCK, TPRN, TXNDC12, ZBED8L, RPL8, ZNF287, PPP1R3E, IGBP1, TMEM242, RPL17-C18orf32, RFT1, SLC41A2, RPL32, RPL13A, E2F4, CBX1, INKA2, ZNF814, TRABD, CCND3, RPL29, AP3M2, PITPNM1, RPS7, FAM227B, ZFYVE1, SCAND3, ENKD1, RPL13, MAP1LC3B2, CCNG1, EOLA1, GSR, DORIP1, SDC1, ADCK5, RPL4, UBAC1, MYO9B, MTCL1, SPINDOC, RIPK1, ZNF740, POMGNT2, NFYA, CLIP4, RPS25, HAUS8, MGAT4B, SLC25A28, SEMA6C, E2F6, NRBP2, PFN1, ATP5MC2, VPS54, UBE2E3, SP2, PEX11B, FASTKD4, NACA, ETS1, IFFO1, CORT, NOTCH2, USP20, RPS19, IL18BP, HINT1, RPS4Y1, ZNF688, SUFU, RPS3, ITPRIP, PPP1R13L, PAOX, ZFP28, DACH1, IRF7, PTGES, ICE1, ODAD2, STXBP4, CYP2R1, ZNF189, SGPL1, DVL2, GRWD1, HTRA1, PPP1R12C, TRIM32, MCTP1, RPLP1, GPRIN1, RPS24, PIGN, RACK1, ARHGEF3, TRIM26, SEC31B, ANO6, HERC3, ASB6, KMT2D, ZMYND19, H3-3A, NTN1, RPS18, MED16, EIF3F, MTG1, ATG13, PEBP1, MED20, STK24, PEX5, TMEM127, FAM53C, NLGN4Y, C2orf76, ZNF407, SMAD3, RPS16, ZDHHC18, PDXDC1, TMEM145, KDM3B, ZNF512, RPL18, TPI1, RPS3A, EPCIP, RPL28, ZBTB22, DTD2, PPM1H, CDK17, RPS20, DUSP28, WNT3, RPL7, PRMT9, IRAK1, KTI12, SLX4IP, PLEKHB1, RPS6, DAZAP2, KIAA1328, MAP2K7, KNDC1, ETFDH, ZNF585A, CYP27C1, DOLPP1, SLC45A1
Column: 41467_2022_32229_MOESM8_ESM.xlsx-Immature_neurons-gene
Caption: cells across any of the 9 clusters and the root cell population. Among them 8,**5**  Supplementary Dataset 5

Paper: PMC9380673 (part 1 of 2)
